Paper: PMC13525491 (part 2 of 5)
Source: Rummagene, which extracts columns of genes from supplementary tables. Genes are given as human symbols even where the study used another organism, and not in the table's order.

Column: FSB2-40-e72246-s001.xlsx-All_phophoproteins-Gene_Symbol
Genes (2237): BAG3, SETX, IRX2, SLC1A3, NUCKS1, TTC9, CBX3, RPRD1B, RPP38, HNRNPA1, CDC42BPG, USP15, ENTR1, THNSL1, TANC2, CCNH, IRF2BP1, PHRF1, ANXA1, CLDN6, BCL2L2-PABPN1, EPPK1, TRA2A, CLSPN, STT3B, BLOC1S3, PSMD2, CIC, RBBP5, RACGAP1, PIK3C2A, PRKAB2, KRT18, SAMD4A, ROCK1, CD2AP, H3-4, NBPF20, SLBP, EPS8L2, MEA1, MTFR1, TMCC2, CRYBG3, SLIRP, GORASP2, SH3BP5L, EPS15, PTPN1, NCCRP1, FNDC3A, MORC3, FXR1, CLN3, EVI5, AFAP1L1, LATS2, TNS4, HDLBP, NRDC, PROSER2, CDK7, ACSL3, MARK3, ATP11A, GSS, GSE1, PNKP, SHROOM3, NECTIN2, CDKN1C, IQGAP2, CAMSAP1, CEP76, NOP2, SCAF1, TCOF1, EPN2, TGFBR2, USP43, APTX, MTRES1, ARID1A, TRIM24, KDM5A, SIRT1, HSPH1, XRCC1, AGFG1, AKAP12, CCNY, LIMA1, WAC, SIRT6, NUP133, HASPIN, RRM2, PDLIM7, CWF19L2, IRS1, RC3H1, PKD2, NCOA3, EIF2B5, ORC6, TACC2, RPS2, UIMC1, DOCK1, ZNF532, MPDZ, MCRS1, INF2, CWC25, PDCD11, RAVER1, DDX54, GGA3, SENP3, TNFAIP8, PRR5, VIRMA, UTP3, ISCU, EIF3H, PDXDC1, KIAA1191, HTT, SUN2, RAD18, ZSCAN29, BUD13, PPIG, PRPF40B, WDR3, RREB1, BRDT, TBC1D10B, FCHSD2, HARS2, PIMREG, USP10, PRPSAP2, ZFR, ATRIP, KDM2B, SIN3A, PDS5B, KMT2D, CEP170B, MTSS2, JPT2, RPS3, ZNF800, BAIAP2L1, TRPM7, NBEAL2, PUM2, STMN1, EXOC7, SH2D3A, RPL18A, PTS, AKTIP, MAP4K2, MAST4, STRN3, PPP1R7, ZMYND8, FOSL2, C2orf72, DDHD1, UCK1, NMNAT1, AP3B1, LRWD1, TRIP12, CAMK2G, TNIK, DOCK5, DNMT1, AKAP13, GATA2, ENAH, LPP, TBC1D4, KPNA2, ARHGAP10, BRD4, EFR3A, SKAP2, APEH, DCAF8, PQBP1, GCFC2, ADD1, RIPOR1, RPS6KA1, EAPP, SMARCAL1, CEP135, SEC23IP, RBM26, KMT2B, CDKL5, ZNF592, SREBF2, EHBP1L1, RBM25, NEK1, CDC42EP1, EHMT2, NCAPG, TRPV2, SH3BP4, DDB2, NCK1, TMEM41B, PTDSS2, HNRNPL, SLC38A1, HDAC1, EIF3F, ADCY6, CDC42BPB, NAP1L4, GIPC1, HSPA5, PRR12, PFKP, PDHA1, GPAT3, ELL, STX7, SYMPK, CDCA7, AFAP1L2, MYC, CHAMP1, WEE1, PCYT1A, ZBTB7A, PAGE4, RNF113A, TP53BP2, TRIP11, DYRK1A, RRBP1, STXBP5, HNRNPD, HDGF, TOE1, TADA3, ARHGEF11, USP14, GPRC5A, SNX18, DENND2B, PRRC2B, ARCN1, PPME1, TLN2, NUP88, IKBKB, LTV1, NAP1L1, STARD9, PPP1R35, PRCC, HIRIP3, H1-10, KIDINS220, PABIR2, SART1, PDCD5, LIMD1, GOLGA4, RANBP9, DSG2, ESYT2, ATG2B, RPS25, SCLY, KTN1, CCDC97, APPL1, CRYBG2, POLD3, KIAA0930, DCAF5, MOV10, FAF1, DEK, SSH1, SP110, RBMX, RALBP1, RAB3IP, ITSN2, TMEM237, SEC16A, FNBP1, EIF5, APOBR, CHMP1A, RNPC3, VPS4B, R3HDM2, ARHGAP45, PML, CLDN7, STARD10, ARHGEF5, CDC37, IRF2BPL, ZC3H4, ITGA6, GSTA1, KAT6A, SACK1B, RPTOR, EEF1G, PAWR, STK26, PPP1R2, ARGLU1, CEP131, SUPT5H, SSB, ARPP19, DAB2, ZNHIT3, FIP1L1, PPM1J, NGRN, BRAF, XPC, MPHOSPH8, HUWE1, RABGEF1, TPI1, PSIP1, PHACTR2, ARID4A, FNDC3B, KLF3, HMGXB4, SF3B2, MIA3, CHD4, MAGED2, LBR, PRKDC, RYBP, SEPTIN2, ARFIP1, EIF4G3, ARFGAP1, EIF2B4, ARHGAP11A, NOM1, FKBP4, BICRA, STRIP2, IRS2, RALGAPA2, F2RL1, USO1, RHPN2, HSF1, SLC39A7, COPE, PRKAR1A, SNRNP70, NFKB1, SSR1, TRIP10, RBMXL1, MAVS, PGRMC1, PRKAA1, ARID3A, ST13, SNX5, UFL1, DCP2, FOXM1, SHANK2, FAM53C, SCFD1, DMD, RBM15B, REPS1, TNK1, PARVA, SMARCAD1, CDK12, RCOR1, MDN1, DDX10, EXOC1, PEA15, H2AX, SNRNP27, GPATCH8, SCAPER, RGPD4, RASAL2, EIF4EBP1, NGDN, STIM1, PCDH1, G3BP1, RANBP3, TPM1, ZC3H15, SYNPO, RPL34, PAK1, STK10, TRIM3, EAF1, ACACA, SPTBN1, PKN2, TRA2B, SQSTM1, KANK2, WDR43, MCM4, SNX2, SNX25, PDZD2, USP8, GPALPP1, KIF11, BCL9, BRD8, ATP13A3, CHAF1A, OXSR1, PHKB, CHCHD3, TWF1, R3HDM1, KIAA1217, KCTD12, SCAF8, TASOR2, IGSF3, UNC13B, ZNF326, NCK2, PRKCI, MICALL2, HACD3, ANKLE2, H1-4, CKAP5, TBC1D14, PUM1, STAT1, IFIT3, ATF7IP, ZC3HAV1, DCAF15, LMNB2, PHC3, KNOP1, C9orf40, COG7, DBR1, SHTN1, NAA38, CREM, DNTTIP1, MED12, AHCTF1, DDX42, RSRC1, ZC3H13, EPC2, TOP1, HECTD4, DFFA, PLPP6, TMEM40, C6orf132, RPS27L, CDC25B, BRD7, ANP32A, CHD7, BCL10, TERF1, SMG9, DST, WRAP53, SAMD1, SLC12A2, SYNJ1, CEP350, ARHGEF2, ZNF101, NUP188, PDPK1, ARFGEF2, FNBP4, HGSNAT, ITSN1, CCDC120, LNX1, GLI3, SIPA1, FARP2, WDR33, GIT2, SLC16A1, EIF2B1, TMEM245, NUP42, DBNL, PRR5-ARHGAP8, SUPT16H, HDAC4, WDR59, DLG1, HSPB1, BCLAF3, UBL7, USP1, MTDH, PABIR1, YAP1, ERCC6L, DYNC1LI2, NES, DENND1A, MAP7D2, EMC4, PARP4, DNAJC9, RAD23A, RPS28, WDR75, SLC2A3, EPS15L1, PRKAR2A, CHEK2, CENPC, HSH2D, MYL6, SH3PXD2B, CSTF3, ANKZF1, EIF2A, ZFYVE16, EZHIP, CAMLG, TSC2, LMOD1, STX18, ZDHHC14, AMFR, CLNS1A, EIF3B, GBF1, PFKFB2, MORC2, GJA5, ACIN1, GDI2, GPKOW, GNL1, ZNF296, MAP4, BOD1L1, RAPGEF2, INTS10, MARF1, ZGPAT, MELK, MAP7, SH2D4A, CARMIL1, HERC1, GTF3C4, FURIN, NISCH, ZDHHC5, H1-2, UBN2, KRT7, SHCBP1, RPL31, ANAPC4, S100A11, LSM14A, FOSL1, BAP1, ELAVL1, POLA2, CSTF2, LRP2, HAUS6, FBXO42, RRP15, F11R, TENM3, ARID3B, MAP3K7, LRRFIP1, MACROH2A1, SLC19A1, DAB2IP, TACC3, N4BP1, TRIM56, ARFGEF1, NAA10, FYTTD1, UBAP2, PCGF6, LIN28B, CALD1, RSRC2, ZFP36L1, SF3B3, G3BP2, NAV1, SERBP1, DPY19L1, GLCCI1, NEDD4L, HNRNPM, PDLIM1, NPAT, MAPRE1, SORBS2, PTPN3, CDK13, TJAP1, MUS81, SRRT, LRBA, LRCH3, SRSF9, USP39, RPL23A, MOCS2, RBM10, ANP32B, GTF2F1, ADAM19, NLRP2, ACLY, TAF12, TJP1, SEC24D, CEP170, SNAP23, EVL, PRPF40A, SGPP1, FRMD4A, CDK11B, PNISR, ARHGAP29, ZNF106, STK11IP, ALB, CCNE1, TPR, NECTIN1, RBBP8NL, MYO5A, MYCBP2, HYCC2, HECW2, STAU2, KRT8, NUFIP2, ARID1B, ATXN2L, KIF1C, SLC35C1, AP2A1, SELENON, CXorf38, ASAP1, PTBP1, PPP1R37, NUP35, RANBP2, PSRC1, CETN2, EIF4G1, ACBD3, TRAPPC12, RBM17, CASP2, SHROOM2, CASKIN2, EIF4ENIF1, MTMR3, RBM14, YY1, PRP4K, TBC1D1, GOLGB1, H1-0, PKP3, IQGAP3, GRHL1, ETV6, ZNHIT6, CBLB, KHDRBS1, RPP30, MSTO1, PRRC2C, TMEM214, EP300, NOP56, CDK5RAP2, SMARCC1, HNRNPU, GRK2, DDX24, BABAM1, INTS3, ZNF185, CD276, GATAD2B, NSMCE4A, SRSF8, ZNF148, DMXL1, EFS, ACTN4, PI4K2A, TEAD3, PGK1, NACA, DOCK9, HS1BP3, CD46, DSN1, ITGB4, IGF2BP1, ARID4B, LARP4, GPCPD1, VASP, MLLT10, PALM3, CWC15, SMARCA4, MAGEA4, CDC42EP3, IGF2BP3, OTUD7B, HSD17B4, TTYH3, GIGYF1, RPS6KA3, BRI3BP, PLXNA2, KDM3B, NUMB, ILKAP, IBTK, PKP4, RIC8A, CDC20, HMGCR, MFAP1, BSG, SMARCA5, AKAP8, RPL17-C18orf32, NME1, SEMA4C, AHSG, DLG5, TFEB, MED13, MICAL3, SMC4, RBM5, UBE2J1, DTX2, MAML1, CDS2, PWP1, PGAM1, NOC2L, AJUBA, FLII, SGTA, PAK6, TRIM25, PPP1R10, PPM1G, SENP1, HMOX1, RRAS2, CSDE1, PPP1R12C, RAD54L2, RAD23B, CDK16, ARRB1, NFXL1, ATL2, SUCO, SLC9A1, JADE1, KAT7, CDK17, TUBA1B, RBM19, CPAP, THOC2, OPTN, CHP1, PRRC2A, DUS2, CHD1, RABEP1, UFD1, FBL, INTS12, KRT17, SLC25A46, TTC33, PTPN12, YTHDC1, CTPS2, NACC1, EXOC2, HMGN3, PGM3, CRTC2, ATP13A1, SACK1G, HIVEP1, UHRF2, BRAP, OGA, RAB11B, FBRSL1, CLASP2, WDHD1, POU2F1, PAXBP1, TCF7L2, SET, SLC16A3, XRN2, DDX51, LATS1, PLPBP, WWOX, SEC63, REEP1, CAP2, TTC7A, DDX23, PKM, ANO6, CTTN, WFS1, SIK3, ALKBH5, SPICE1, ZNF609, HDAC2, HNRNPA2B1, PBDC1, CCNK, XPO4, LSM11, BIVM-ERCC5, ACBD4, NCOR2, NIBAN2, ZNF830, CCDC6, CPSF1, CHMP2B, MYO9B, CFL1, AKT1S1, CDK9, RPL12, HOMEZ, ARHGAP5, PCM1, PCIF1, SUZ12, TRMT1, CTPS1, KPNA4, POLR2A, SLC7A2, TBX3, USP20, GNG12, XRCC6, IL1RAP, CHMP7, PNN, SND1, UPP1, ERCC6, DSP, SEPTIN9, SMAP2, SMG6, CLCC1, SOS1, KIAA1671, CERT1, GRAMD2A, FUBP1, VDAC2, SRSF6, FNBP1L, ARHGAP32, ADNP, MAP2K7, LIG1, HLCS, ARHGAP21, AMOT, MCMBP, ATG9A, TBC1D5, IVNS1ABP, NCBP3, COG4, MYO1C, PACS1, FOXK1, YBX1, MON2, TRIO, HECTD1, ESS2, ARMC1, MPRIP, OCIAD1, KIF13B, ARHGAP28, TAB3, BCR, ZC3H18, LDB1, PWWP2B, RBM4, AKAP11, SMN1, WDR26, YRDC, NUCLEOLIN, SPECC1L, RPL19, TDRP, GPI, PIAS1, CNOT12, MSANTD3, PKP2, VGLL1, SEMA3F, ZNF687, PARD3, KRI1, TLK1, FSAF1, PTOV1, AIF1L, L3MBTL2, MAP7D1, COPB2, RAMACL, SEC31A, FHDC1, CCT4, SAMD4B, KIF23, NCOA6, VDAC1, SURF6, CDKN3, TMPO, MID1, SDK2, SRPK1, DDA1, EFHD2, PKN3, KDM1A, SMPD4, MGA, WDR44, SRSF7, RNF213, MAP3K20, PTPN21, SRSF3, RUBCN, PPFIBP2, KLC1, DDX21, KNL1, CRTC3, BAG2, RPS10, MYH10, AFF1, DIDO1, NCOR1, CTR9, SUDS3, ADAM9, DHX16, RCC1, STX12, RBM15, SALL4, SKIC2, NOL8, PCBP2, NAF1, CBX8, MTA2, ICE1, RSL1D1, PHACTR4, CCNYL1, SEC61B, ANXA2, SOWAHC, FAAP100, POLR1F, PRPF38B, MRTFA, STK3, SNTB2, FTSJ3, TPD52, FGD1, ACSL4, NAA11, KRT19, PPP1CB, LARP7, TOM1, PLCD3, TTN, SMIM13, SAFB2, ABI1, C9orf78, PALLD, BLTP1, RAP1GAP, PHF8, PRTG, ZFYVE26, NFRKB, PPFIBP1, NELFA, MATR3, KCTD3, FILIP1L, USP33, CCDC86, LMNB1, HSP90AB1, PCNT, WAPL, TCF20, TNFRSF21, CNOT3, DNAJC21, RNPS1, COBLL1, SERINC1, CLK4, TMEM201, BET1L, PPP1R14A, HNRNPC, TTC7B, FTSJ1, SLC2A1, SACK1H, MZT2B, RETREG3, TP53I11, RBM39, RAB8A, SCAF11, CCNL2, VAPB, PDLIM4, RBM23, TEPSIN, VIPAS39, CDYL, DIAPH3, ATXN1L, CAST, RNF31, MARVELD2, ANKIB1, FGFR4, TMSB4X, YBX3, RRP1B, CAMK2D, MPHOSPH10, MVP, WASHC2A, DHCR7, SP100, WBP4, TSC1, CTNNBL1, CCKBR, SUPT6H, CSPP1, ANKRD17, GPN1, ZNF22, ANLN, CCNL1, RPRD2, TOR1AIP1, ATXN2, RTN4, CARHSP1, PSPC1, CALCOCO1, GTF2I, DYNC1H1, TRAPPC14, EBAG9, NCKAP5L, EVA1B, TRIM33, NFX1, GIGYF2, EIF4EBP2, GATA3, EEF1B2, OSBPL6, PGRMC2, SLC19A3, RPL15, LRCH1, GAPDH, PAPOLA, OTUD4, LARP1, IWS1, PHF2, CANX, PPP1CA, ZZZ3, NRIP1, KIF15, LARP4B, PCBP1, COIL, RPLP2, DHX8, DAP, VPS4A, KLRG2, PATJ, DNAJA1, MAPK4, PHIP, TFG, TPRN, ZDHHC18, ING5, MAP3K4, UTP14A, SPAG9, PJA1, PRPF38A, CDC5L, KIF1B, TCF12, SLC38A3, MEX3C, JUP, TACC1, SLC4A7, DYNC1LI1, RRP8, EGLN1, SAC3D1, DDX3X, NUP210, SGTB, VPS13D, CC2D1B, INCENP, AFTPH, EPS8L1, SPATS2L, MED26, PBXIP1, MYH9, DNAJC1, ALG3, TANK, INTS1, LLGL2, RABGAP1, MAPRE2, MICAL1, NFATC2IP, ZYX, PLEKHF2, HNRNPA3, FLNC, FOXK2, NANS, SETDB1, JADE3, TMOD3, ZNF217, ZC3H8, PLEC, MTA3, RBM6, SRSF12, PPP1R13L, GLYR1, SNW1, AHNAK, OPHN1, PTDSS1, OCLN, ANAPC1, WIZ, NPLOC4, SAFB, MTM1, DGCR8, ERBB2, SHARPIN, UNG, FSCN1, PHLDA2, NFKB2, CPD, NCAPH2, BUB1, EMD, TPD52L2, UBXN7, RPAP3, STRN, HSD17B1, JCAD, SLC20A2, ARK2N, BRIX1, NRBP1, DOCK7, FHOD1, USP32, LGALSL, SLC11A2, BAIAP2, MYBBP1A, SMARCC2, DLX6, LEO1, FAM174C, GRB7, OTUD5, PTK2B, MBD1, LMNA, MTFR1L, PDE4D, MAGI3, MYL12A, UBE2O, EPHA2, LYSMD2, CLN6, ARHGEF10, WDR55, ZNF814, ZNF777, RPP25L, MAP3K8, EPRS1, MYPOP, MB21D2, PDLIM5, PAK4, NCAPH, BCLAF1, MARCKS, RBMX2, PI4KA, AIFM1, RNF169, PELP1, GTF3C1, FRMD6, CDCA3, OSBPL3, TRPV3, USP28, LEMD2, PPAN-P2RY11, KDM3A, UBE2E1, NUP98, RERE, KLC4, ZC3HC1, EIF3C, AKAP1, GATAD2A, CRKL, CCZ1B, FLNA, UBR4, HEATR5B, BZW2, HNRNPF, DDX41, DNMT3B, YJU2B, KRT76, LIN9, EML4, EMC8, CDK18, GIT1, SYDE1, NUMA1, PARP1, ARF3, PDCD4, USP7, MTUS1, EDC4, ATP2B4, XAGE2, RPS8, ZC3H14, CCDC9, SF3A1, MRTFB, USP16, UCKL1, BBX, RASA1, WDCP, MINK1, FZR1, RPS6KB2, SPTAN1, FAM91A1, UTP20, IFIH1, CDKN1B, SDK1, MDH1, TRIM28, MAPK3, HTATSF1, CTNND1, SBNO1, NSD3, SVIL, NME1-NME2, C2CD2, ARHGEF12, PBRM1, AKAP17A, ATG16L1, PGM1, DNAJB6, PCF11, ZCCHC8, CTNNA1, PDAP1, VCP, LENG8, FXR2, SNRK, RALY, KALRN, RBM34, KIAA0232, MICALL1, DDX1, GTF2IRD1, MYO5B, MAGI1, MAPK14, DVL3, FCHO2, ARFGAP2, MSANTD2, PYGO2, ATRX, TOP2A, HMGN1, SPATA18, RPAP1, MISP3, RFC1, HDGFL2, SNX17, AAK1, RRP36, ANKHD1, PPP2R3A, CDCA2, SLTM, CCDC137, GCC2, INPPL1, PTGES3, RTKN, BIN2, FAM193A, CBS, RPL14, SF1, JPT1, PPP2R5E, SDAD1, RIC1, SMARCA1, IGF2BP2, SRSF10, NUP160, LYN, NFIL3, ZC3H11A, MIA2, POLR1G, HOOK3, BAZ2A, BAG6, GRAMD1B, YWHAQ, RMDN3, DNM1L, PSMA5, CALU, WWC2, KDM2A, LYAR, GTF3C2, SETD2, NKAP, ZMYM3, ATP10D, VAMP4, FUBP3, FIGNL2, AFAP1, KDM5C, C19orf47, RIOK2, NKTR, WDR7, PAICS, RAPH1, RNF8, TFPT, PITPNM2, MPZL1, MITF, LUC7L3, UBAP2L, STAU1, EEF2K, CWC22, HMG20A, PIEZO1, DDX55, EIF2S2, DUS3L, MYO18A, RAPGEF1, ANKRD54, C2CD5, RFFL, SF3B1, RETREG2, PLCL2, SIRT2, ARID5B, PIP4P1, KPNA6, SH3PXD2A, SHROOM1, TASOR, GTF2F2, BIRC6, PPP6R2, EYA3, THOC5, TPD52L1, SRCAP, SLC9A7, EGFR, CAMSAP2, ALDOA, ZNF703, ANTXR2, OBI1, SLK, GTF3C3, CCDC61, SEPTIN7, CDK2, LRRC8A, ZNF639, NEURL1, ZMYM4, BAG4, TMEM131, GOLGA5, OTUD3, PPP6R1, FASN, AAGAB, SYNRG, NRK, EIF2AK4, MAP1S, ZC3HAV1L, MIB2, MEPCE, IQGAP1, SRSF5, MAP7D3, NHSL2, NCOA7, ACTA2, MAP3K2, ELF4, MRE11, MTMR4, TBC1D10A, ATP7B, EZH2, ASAP3, CHAF1B, RPLP0, NUP214, ALS2, DENND5A, NUDC, OSBP, RALGAPA1, LUZP1, ZNF280C, WDR20, USP34, PPP4R2, FBRS, MCM3, FAM169A, ZFYVE19, NSUN5, HABP4, RBM8A, TOX4, WASL, NHERF1, CIZ1, CCAR2, DPF2, RNF20, POLR1D, KIF21A, RAB11FIP1, CDC42EP2, TAF3, CHRAC1, PPP1R12A, NELFB, TFIP11, TP53BP1, DDX20, PTPN14, CBL, SON, PPFIA1, UTP18, FOXO4, MASTL, APC, TNS1, U2SURP, ELF1, TMX2, PARD6B, SDCCAG8, MKI67, POP1, GPHN, GOLGA2, BCL7C, RPL30, TLE5, U2AF2, MTA1, EPB41L1, ARAP1, SORBS1, NSD1, ILRUN, LCP1, PPHLN1, OSBPL8, WBP11, METTL1, GPS1, SH3D19, OIP5, SIN3B, TRIML2, HELZ, KIAA1143, MIER1, BIN1, PSTK, HSP90AA1, SPIRE2, PACSIN2, DIS3L2, MVD, API5, PUS7, USP24, RING1, EPS8, TTF2, FRMD8, BAZ1A, DDX18, ZZEF1, RSF1, BYSL, NPM1, SUFU, MEF2D, ERBB3, STX4, MDC1, PACSIN3, PCNP, NFATC2, ZBTB21, GDAP1, ITPRID2, HSPA4, SLC43A2, RHBDF1, MLLT1, SPINDOC, STRN4, PHLDB1, HP1BP3, MXRA8, YTHDC2, ENO1, TRIM11, STAT3, FOXL2, SCRIB, CHD2, DOT1L, CNNM4, PRDM2, CDCA5, PRKAA2, PAXX, CELF1, MAP2K4, RABL6, MCM10, HDAC5, RPL3, TAOK3, HMGA1, BCAR3, MED14, CPNE1, PTPN2, PAK2, TMX1, PAGR1, COBL, QSER1, NOL9, NIPBL, NMT1, EIF4B, STIM2, EHBP1, BCL7B, BASP1, CEBPZ, CHD8, SLC7A4, SLC12A7, MSX2, ANKRD11, CEP43, SLC4A2, MIDEAS, PTPRA, POM121, SPIN1, MXRA7, SLC7A8, HNRNPH1, WWC1, GCOM1, MIIP, SORBS3, SRRM2, GRAMD2B, MED19, DSC2, PRMT2IP, PRPF3, AFDN, TIAM1, NCAPD2, VPS50, H1-5, FOXJ2, RHBDF2, DAXX, DNTTIP2, PPIP5K1, SRC, SKA3, OSBPL10, FARP1, PHLDB3, ATAD1, TNS3, ARHGEF16, VCL, ZBTB34, ARHGAP1, SMC5, BICD2, DNAJB2, PPP1R3D, JUND, PPP1R11, TEX2, MARK2, BCOR, RICTOR, MAPK1, TOPORS, HIC2, FZD6, UBE2E2, M6PR, SYAP1, C1orf35, CLIP1, RECQL5, EEF2, MAP3K1, RBBP6, DICER1, USF1, RASGRF2, CAP1, PALM, TAOK1, ABCF1, THRAP3, GRWD1, DHX57, FRYL, ESAM, ZNF768, IQSEC1, CHFR, PPP4R3A, ZNF318, SMARCA2, AKR1B1, GRIP1, ADAT3, AHDC1, IGF2R, RALGAPB, CPSF7, SKP2, PRKD2, DNAJC5, NELFE, FAM219A, YEATS2, MARCKSL1, ATAD2, NEXN, WIPF2, EPN1, ASAP2, PLEKHO2, TLE4, AP3D1, EHD1, CCDC85C, SPTY2D1, ATF2, DCTN2, SYNE2, CGN, UHRF1, FGA, TSLIG2, KMT2C, SEC62, PRKAR1B, TOMM70, BAZ1B, SLC45A4, ADAR, FKBP15, BAD, HCFC1, ACTR8, ENTREP1, STARD13, SSRP1, HSP90B1, PI4KB, CLIC4, JMJD1C, CTDP1, AFF4, SRSF4, SPEN, NF1, MED1, RBM27, SLC7A6OS, RPL13, ZNF316, STAM, ENSA, EEF1D, METTL3, NR2C1, KIF2C, GOLPH3, AXIN1, KIF3B, TLE3, LSR, CRACD, ZFAND3, WBP1L, NSUN2, CC2D1A, PLEKHA5, TJP3, PPIL4, EP400, SRF, TOP2B, CBX1, HMGCS1, PPM1H, NEDD1, PARG, RNF4, PEG3, SIPA1L1, TSC22D4, CLASP1, BUB1B, USP36, GAB2, KIF4A, PARN, KDM1B, BCORL1, TNIP2, EIF4G2, CCDC88C, ABL1, FRS2, PNPLA6, EXO1, KLC2, LASP1, AKAP8L, MAP2K2, CTTNBP2NL, NDRG1, PPIA, UBE2E3, ATN1, UBAC1, YWHAZ, CIAPIN1, PLEKHG3, FGD6, BPTF, EML3, LMO7, ARHGEF7, SASH1, ELAC2, ACTB, CARS1, LAD1, NIFK, RB1, PAPOLG, DCP1B, TBC1D24, RYR2, SRP72, NAV2, FERMT2, ESF1, AEBP2, WRNIP1, ESYT1, RPS27, POLR3C, SRSF11, PRKCD, AMMECR1, SLAIN2, SAMHD1, PNPLA2, TIMELESS, RELL1, GPBP1L1, SRSF1, PATL1, PIKFYVE, SRRM1, MRPS16, ABLIM3, SPECC1, RNF2, CLMN, CAD, MCM3AP, ABR, HID1, ERMP1, RPS6, NEK9, SFPQ, UBR5, CD2BP2, CLASRP, HNRNPUL2, MAK16, IRF2BP2, TUBA1C, RALGPS2, ANKS1A, POGZ, SLX4, CTDSPL2, GYS1, TMEM184B, RTN3, STUB1, STIP1, CLINT1, NAB2, NOP58, PEAK1, NUP107, PIK3C2B, PEBP1, TCEAL4, POLR3E, SLC4A4, FLNB, SSR3, PRKCZ, DLGAP4, CDC42BPA, DTL, ERVW-1, KHSRP, NR2F6, SACK1D, FYB1, RILPL1, WNK1, CCDC186, CPEB4, PHLDB2, RPS6KA4, PLIN3, DDI2, WIPF3, GTPBP1, TBX2, OFD1, HNRNPK, DHX29, ACSS2, ZNF638, GSK3B, SCML2, NHSL3, SMAP1, CTNNB1, PDLIM2, MYO9A, USP6NL, CBX2, PPP6R3, TNFAIP3, ARHGEF35, PRKAB1, LARP1B, HJURP, PPL, LIG3, PRMT3, ARHGAP35, CRYBG1, ABLIM1, SAP130, CERS5, ZSWIM8, KANK1, ARHGAP27, SPAG1, MIEF1, USP42, TLN1, DOCK4, SLC20A1, GJA1, ABL2, IARS1, EIF4H, TCEA1, FANCI, CYP19A1, PTPN13, KMT2A, PEX14, RNASEH1, ERRFI1, RIF1, GPATCH4, LRRFIP2, H1-3, AAAS, TICRR, NSRP1, DDX46, H3-7, SGK3, KSR1, VCPIP1, REXO1, CDK11A, DCP1A, GNAS, PXN, SRFBP1, REEP4, TAF6, NCBP1, NUP153, LMBRD1, ATXN7, CHERP, ERF, TCF3, JPH2, NASP, ADGRE5, EPB41L3, SZRD1, DTX3L, CLTC, CDC42EP4, GAPVD1, NHSL1, MAP4K4, RAF1, EIF4A3, NOPCHAP1, ZRANB2, CHLSN, NSFL1C, ERICH1, PSD4, TMEM115, HMGA2, CRACDL, PSMD1, ARHGAP12, ARHGAP17, RBM33, LUC7L, MACF1, GORASP1, TMF1, TSSC4, UBA1, LAS1L, VSIR, ZNRF2, EPB41L2, DIP2B, DONSON, SH3KBP1, MAPK6, KRT23, ARAF, DENND4C, BZW1, KRABD3, ILF3, PRAG1, PLEKHA7, THUMPD1, C1orf52, MCM2, POLA1, TRAFD1, TVP23C, NAA30, FAM110B, CPSF6, GAB1, PHF3, MNMIP1, EXOSC10, AMOTL1, KPNA3, EMSY, DPYSL2, CBX4, ZFP91, RAI14, SMG7, OGFR, ZFHX3, DKC1, WWP2, FAM234A, PFKL, SPAG5, WDR70, MSH6, TGS1, SFSWAP, SPRY4, SH3BP1, TMEM87A, RAB11FIP5, SMC3, TRERF1, ZFC3H1, NAT10, PTK2, JUNB, MAST2, SH2B2, WNK2, RBM12B, SRSF2, FAM110A, SLC44A2, ARHGAP24, FTH1, RPS6KB1, NOSIP, CASC3, PPP1R18, GULP1, CDS1, ARHGEF18, CENPF, PHF6, EHD2, ETV3, HLA-C, RPUSD2, EPB41, PLEKHA6, NDC1, PTMA, SNIP1, CAAP1, AATF, SDE2, FDX1, SMTN, MISP, FMNL1, ERC1, MSL1, NOLC1, BCL9L, PARP14, UGP2
